Paper: PMC10320471
Source: Rummagene, which extracts columns of genes from supplementary tables. Genes are given as human symbols even where the study used another organism, and not in the table's order.

Column: can-22-3450_supplementary_table_s1_suppst1.xlsx-Table_S5_qRT-PCR_primers-Table_S1_qRT-PCR_primers
Caption: qRT-PCR primers  Click here for additional data file
Genes (14): ACSS2, AURKA, B2M, CCNA2, CCNB1, CCNE1, CDK1, CDK2, FDFT1, FOXM1, HMGCS1, LSS, SREBF1, SREBF2

Column: can-22-3450_supplementary_table_s2_suppst2.xlsx-Table_S1_Simva_gene_list-Table_S2_Simva-responsive_gene_list_1_5_fold_p_0_05
Caption: Simvastatin responsive genes  Click here for additional data file
Genes (489): AARS1, ABCA12, ABCD2, ABR, ACAT2, ACSS2, ADAMTS17, ADAMTS19, ADAMTS3, ADAMTS9, ADGRB3, ADM, AHNAK, AHR, AKNA, ALDH1L2, ALDOC, ALK, ANGPT2, ANP32E, ANTXR1, APAF1, APOBEC3C, ARC, ARFGAP3, ARG2, ARHGAP28, ARHGEF2, ARHGEF26, ARHGEF28, ARHGEF39, ARMCX1, ASCL1, ASNS, ASPM, ASS1, ASTN2, ATF5, ATP2B4, AURKA, B3GALT2, B3GNT2, BACH2, BAMBI, BBS10, BCKDHB, BCL9, BEND6, BEST1, BIRC5, BMPR1B, BNC2, BORA, BUB1, C2CD2L, CACHD1, CACNA2D2, CADM3, CADPS, CAMKK1, CAPN5, CARS1, CASP3, CBX4, CCDC121, CCDC169-SOHLH2, CCDC18, CCL2, CCNB1, CCNB2, CCNE1, CD200, CD55, CD68, CDC20, CDCA2, CDCA3, CDH18, CDKN2C, CDR2L, CEBPB, CEBPG, CENPA, CENPE, CENPF, CETN3, CFAP61, CHAC1, CHGA, CHRM2, CIT, CLIC1, CLMN, CLSTN3, CNTN4, CNTNAP5, COL6A6, CORO2B, COX20, CPEB4, CREB5, CUX2, CXCR4, CYP1A1, CYP1B1, CYP51A1, CYP7B1, DACH1, DBH, DCLK1, DCN, DCX, DDIT4, DDX25, DEPDC1, DGKH, DHCR24, DHCR7, DIPK1A, DIXDC1, DLGAP5, DNAJB5, DOK4, DRGX, DTNA, DUSP19, DUSP3, DUSP4, DUSP5, DUSP7, DUSP8, EBF1, ECT2, EDEM1, EDNRA, EFNB2, ELL2, ELMO1, EMP3, ENC1, ENPP2, EPPK1, ERO1B, ESPL1, ESRRG, ETV1, EXT1, EZR, FAABTP, FABP3, FAM114A1, FASN, FBLL1, FBXL7, FDFT1, FDPS, FGD6, FGF10, FGF14, FGFBP2, FGL1, FHL2, FHL3, FIGN, FLRT3, FMN1, FOXC1, FRMD6, FTH1, G2E3, GAN, GDF11, GFOD1, GKAP1, GNG5, GOLGA2, GPR155, GPR50, GPRIN3, GPT2, GRK3, GRK5, GSTT2, GUCY1A1, H4C15, HAS2, HCN3, HELB, HEY1, HGF, HIVEP3, HLF, HMGCS1, HMMR, HPCAL1, HS3ST3A1, HSPA4L, HSPA5, IER3, IFI6, IGFBP4, IGFBP5, IL11RA, IL13RA1, INCENP, INSIG1, INSM1, ISL1, ITGA11, ITGB5, JAKMIP1, JARID2, JUN, JUND, KANK4, KCNB2, KCNH1, KCNJ8, KCNK2, KCNK9, KCNT2, KDSR, KIAA0586, KIAA1614, KIF13B, KIF14, KIF18A, KIF20A, KIF4A, KIF5A, KITLG, KLF11, KLF2, KNL1, KSR1, LAMP5, LARP6, LCAT, LGR5, LHFPL6, LIN28B, LINGO2, LINGO4, LIX1, LNP1, LONRF1, LONRF2, LPCAT2, LPCAT4, LRCH1, LRRC2, LRRN3, LRRN4, LSS, LUM, LURAP1L, LYST, MAB21L2, MAP2K6, MARCKS, MAST3, MCAM, MEF2A, MEIS1, MFAP4, MICAL2, MICALL1, MID1, MIS18BP1, MSMO1, MTCL1, MTHFD1L, MTSS2, MVD, MYADM, MYH15, MYH9, MYO10, MYO9B, N4BP2L1, NAMPT, NCAM2, NCAPD2, NEDD4, NEFM, NEK2, NELL1, NID1, NNAT, NPY2R, NREP, NT5E, NXPH1, NYAP2, NYNRIN, OAS3, OLFM2, OLFM3, OTOP1, P4HA1, PABPC4L, PAG1, PAPSS2, PATJ, PBLD, PBX1, PCK2, PCOLCE, PDE3A, PDE8B, PDGFRA, PDLIM3, PDLIM7, PDZRN3, PEX5L, PHOX2B, PIMREG, PLAC8L1, PLAT, PLD6, PLEK2, PLK1, PLXDC2, PMAIP1, PPARD, PPARGC1A, PPEF1, PPIL6, PPP1R18, PRKAG2, PRNP, PROM1, PRR11, PRR16, PRRT4, PRUNE2, PRXL2C, PSAT1, PTCHD1, PTGFR, PTPRH, PTPRO, PTPRR, PTTG1, PVR, RAB27B, RAB31, RAB3B, RAB3IL1, RASL11B, RASSF3, RERG, RGS10, RGS13, RGS2, RHOB, RIPOR3, RNF217, RNLS, ROBO2, RPH3A, RRAS, RRP12, RSPH4A, RUMY4, RUNX1T1, S1PR2, SACK1D, SATB1, SCGN, SCPEP1, SCUBE1, SCX, SDC2, SECTM1, SEMA3A, SEMA5A, SEMA6A, SERPINB8, SERTAD1, SESN2, SGO2, SGPP2, SH2B3, SH3RF1, SHD, SHOX2, SIX3, SKIDA1, SLC12A4, SLC12A7, SLC1A5, SLC29A2, SLC2A1, SLC3A2, SLC41A2, SLC44A5, SLC50A1, SLC6A2, SLC6A9, SLC7A11, SLC7A5, SLC8A1, SLIT1, SLITRK6, SMAD6, SNX25, SORT1, SPA17, SPAG5, SPC24, SREBF2, SRGAP1, SRGAP2, SSH1, ST8SIA4, STC1, STC2, STH, STK40, STMN4, STS, STX5, SULF2, SYNE3, SYNJ2, SYT11, SYT5, TACC3, TAFA3, TAS2R43, TCEAL7, TCF7L2, TDRP, TEAD2, TFAP2B, TGFB1I1, THBS1, THSD7A, TIMM44, TIMP3, TLE1, TM4SF4, TMEM120B, TMEM170B, TMEM231, TMEM255A, TMEM54, TMSB15A, TMT1A, TMTC1, TNFRSF12A, TOP2A, TOX, TOX3, TP53I3, TP53INP1, TPH1, TRIB3, TRIM59, TRIM66, TRIM67, TROAP, TSPAN2, TSTD3P, TTC28, TTK, TULP3, UBE2C, ULBP1, VASN, VCAN, VCL, VEGFA, VGF, WIPI1, XBP1, XPOT, ZBTB21, ZC2HC1A, ZFHX4, ZFP36, ZMAT4, ZMYND8, ZNF334, ZNF462, ZNF618, ZNF681, ZYX
